Gene lists read by software from the paper's tables and supplementary files (Rummagene). Names were converted to human gene symbols, whatever the organism studied; row order is not kept.

Genes (9): SLC7A11, TF, HMOX1, TLR4, TBP, TAB2, CP, FTL, MYD88
Column: NAN-46-546-s001.docx-2-Gene
Caption: the Medical Ethics Committee. Clinical information about the patients can be found in Table **S1**  Appendix S1. Supplementary methods. Figure S1. (A) The expression of miR155 after transfection in human foetal astrocytes was only marginally lowered after 72 h in chronic OS conditions. (B) Bach‐1 protein expression was lowered by miR155 in human foetal astrocytes transfected for 24 h. (C) Transfection of human foetal astrocytes with scrambled construct did not target Bach‐1 to induce HO‐1. (D, E) Human foetal astrocytes are decreased when exposed to >500 µM H2O2 (3 h) or >2.5 mU GO (24 h). Data in A‐C presented as mean, error bars represent SEM; *P < 0.05, **P < 0.01, ***P < 0.001. Data are representative of one (A) or three (B‐E) independent experiments with two (A‐C) or four (D, E) replicates for each group. Figure S2. (A, B) Double labelling of Nrf‐2 with GFAP and NeuN revealed nuclear expression in astrocytes and neurones. (C, D) HO‐1 expression could be detected primarily in the cytoplasm of astrocytes, and some neurones, as well as in NeuN and GFAP negative cells. (E, F) Nuclear expression of γH2A.X could be detected in astrocytes and some neurones. Scale bar 100 µm in A, E. Figure S3. (A, B) 4‐HNE reactivity in FCD IIb and TSC perilesional tissue was confined to low neuronal and perivascular expression. (C, D) γH2A.X expression in perilesional tissue could be detected in all cell types. (E, F) Perilesional Nrf‐2 expression was expressed in all cell types and higher than in autopsy control tissue. (G, H) HO‐1 expression in perilesional areas was mainly confined to neurones and some cells with glial morphology. Scale bar 100 µm in A. Table S1. Clinical information of FCD IIb, TSC and autopsy control cases. Table S2. Oligonucleotide sequence of miR155. Table S3. Primer sequences used for quantitative real‐time PCR  Click here for additional data file

Paper: PMC7308211
